Paper: PMC11801650
Source: Rummagene, which extracts columns of genes from supplementary tables. Genes are given as human symbols even where the study used another organism, and not in the table's order.

Column: Cytojournal-21-78.nxml-Table_1-Gene
Genes (28): AAK1, AMPD1, ATAD2B, BASP1, BCL11B, BRD10, CHD1, CHD2, DNAJC18, ELAPOR2, INTS6, LAYN, MED13L, MON2, NRG2, PAN3, PCM1, PRDM1, RASA2, RIMKLB, RPGR, SLC8A1, TSHZ3, VCAN, XYLT1, ZMYM2, ZNF469, ZSWIM6
